Gene lists read by software from the paper's tables and supplementary files (Rummagene). Names were converted to human gene symbols, whatever the organism studied; row order is not kept.

Genes (5): GAPDH, IL10, IL2, IL4, IL6
Column: gmb-32-4-776.nxml--Gene
Caption: used for the evaluation of gene expression were designed as described in the literature (**Table 1**)  Primer pairs and optimized conditions used for determining bovine gene expression by quantitative real-time PCRIL-2IL-4IL-6IL-8IL-10TNF-αIFN-γGAPDH

Paper: PMC3036910
